Paper: PMC6430398
Source: Rummagene, which extracts columns of genes from supplementary tables. Genes are given as human symbols even where the study used another organism, and not in the table's order.

Column: pone.0214245.s002.docx-0-Gen
Caption: a control. Amplification protocols were 39 cycles and standardized for each gene [28, 29], **S1 Table**  Sequence of the primers.(DOCX)  Click here for additional data file
Genes (5): AIM2, IL18, NLRC4, NLRP1, NLRP3
